Source: Rummagene, which extracts columns of genes from supplementary tables. Genes are given as human symbols even where the study used another organism, and not in the table's order.

Genes (8): AKT1 CCND1 FOS JUN MAPK3 MYC STAT3 TP53
Column: AFHS2404-0286.nxml-Table_3-Gene_Name

Paper: PMC11970153
